Paper: PMC9712279
Gene lists read by software from the paper's tables and supplementary files (Rummagene). Names were converted to human gene symbols, whatever the organism studied; row order is not kept.

Column: 41467_2022_34824_MOESM4_ESM.xlsx-Figure_4F_Pathway-Protein
Genes (17): AP2S1, ARHGEF12, ARHGEF17, CAMK1D, CDH10, CTNNB1, EFNB1, GNAI3, GNAZ, GNB1, GNB5, GRIN2B, MAPK3, MAPK8, PPP1R12A, RAC3, WASF1
